Paper: PMC6599836
Gene lists read by software from the paper's tables and supplementary files (Rummagene). Names were converted to human gene symbols, whatever the organism studied; row order is not kept.

Column: MOL2-13-1577-s004.xlsx-Table_S2-Unnamed_1
Caption: expressed, including 359 genes overexpressed and 171 genes underexpressed in the ‘PARP1‐high’ class (Table **S2**)  Table S2. List of 530 genes differentially expressed between the ‘PARP1‐high’ and ‘PARP1‐low’ sample classes  Click here for additional data file
Genes (512): SPARC, RASA2, RCVRN, DBNDD1, RAMP2, TPX2, ATP2A1, RAB32, KIF4A, MMP23B, TPST1, SHCBP1, ZNF229, CHRNA5, ABLIM3, WNT2, USP49, HPGDS, NEIL3, CGN, STX1B, WDR17, SBK1, MELK, TNC, TYMS, STIL, LRRC3, NFIC, BCOR, RRM2, IGFBP6, TRIM46, EVA1B, NUP210, TAOK1, MAP3K9, MILR1, UHRF1, CCNT1, CDCA8, IL1R1, SPIB, USHBP1, MFRP, EMILIN2, DHDH, TOM1, RHBDL3, SACK1D, DNA2, ZNF774, ZKSCAN8, ADH1B, CDK1, REST, CENPF, PRG2, RAD54L2, GPR135, ADAMTSL4, KLHL34, FANCD2, RASEF, KIF18B, RYR1, RAB39B, SERPING1, PCLAF, SOX18, PIK3IP1, CNIH2, CDH1, FOXM1, ABCA6, ASF1B, C1S, AKR1C2, A4GALT, ANKRD44, LMCD1, BUB1B, PLCXD2, LIN9, HAS1, PLA2G10, CLEC2B, PRC1, HMMR, CDC20B, KIF15, CMKLR2, LRRC66, RAB15, CST3, HOOK1, MT1X, MPP2, SH3GL2, PRPH, TMEM74, IGFBPL1, RFC3, ASXL2, SLC25A40, NEK2, KIF20A, HOXD9, CENPE, MTTP, RAD51AP1, MCM4, ACE, GLT8D2, LRRC32, ILDR2, WDHD1, NCOA2, PROSER3, FGD4, LRP1, BEND7, STXBP5L, CHPF, SPAG17, SOX17, LYVE1, RAD54B, BCAT1, RAB9B, CPZ, CCNE2, AKT3, NPR3, BMP6, AMH, NOX4, MCM8, CTSV, ADGRB2, MT1M, VENTX, BRME1, ZSCAN23, CLOCK, HOXC9, VWA7, RNF168, FAM111B, KIF23, MEDAG, NXPH2, WNT9A, RAB26, RNASE1, PPFIA4, PLK4, CDCA2, SERPINE1, RBL1, KLHL23, LNPEP, CYP27A1, MT1A, CDC20, APLP1, RASSF3, NBEA, CD274, ATE1, NRAP, NUPR1, HOXC13, TCF19, CCP110, IFITM2, DTL, HACD2, USP51, TOX, SPATA13, CYB561, CST2, ZNF713, LMNB1, TMEM179, BROX, ENG, SPAG5, LRP8, MMP2, SLC35F3, PCDH12, PLK1, NUSAP1, GPR19, NSD2, LTC4S, HJURP, PLTP, DIAPH3, WDR76, TP73, EXO1, PRR5, MYCT1, MSI2, VEGFC, SGO1, PLAT, PAK3, NOS1AP, FEN1, ADAMTS2, ZNF367, DLGAP5, ZNF625, TIMP1, ASB16, ZNF699, DEPP1, ZNF551, GBGT1, LMO1, SMC2, IL15RA, TOP2A, BRIP1, MYEF2, KLF2, ECT2, CBX2, AKR1C1, EGFL7, DHFR, TNFRSF8, E2F7, PRR11, MCM10, BUB1, RAPGEF3, KIF11, PAPSS2, SLC27A6, HBEGF, CEP55, ZDHHC23, PCDHGC4, POMK, CDC7, CAMK4, PARP1, ZNF354C, CLEC3B, GTSE1, CIT, LHX2, EFEMP1, CCDC171, ELANE, CHAF1B, GPX3, CDA, SPRY1, EZH2, PODN, CCNE1, PCOLCE2, CFAP20DC, PTGIS, VSTM2A, FGF14, ZNF281, MYBL1, CXADR, NEU3, PALM3, ANGPTL2, ZIC2, GGT5, CLEC4G, KIF4B, NUF2, TICRR, SKA3, MATN3, CCNF, AJM1, GLRA2, ZBTB26, ERICH3, SLC1A7, SNURF, GABRQ, RGP1, ADCY4, KIF20B, CKAP2L, CCNA2, P2RX7, LXN, FSTL4, CPNE6, CD55, DEPDC1, IQGAP3, ADAM22, GSDMA, CCDC80, BARD1, CDCA7L, CEBPD, NCAPD3, SBNO1, L2HGDH, VASN, ATAD2, TSPAN33, KANK3, CLVS1, C21orf58, KCNH3, FAM110D, CEP97, FKBP1B, NRXN1, KHDC1, E2F8, XRCC2, TNFRSF13C, DHRS3, ATAD5, ZWINT, WDR62, HIC1, INCENP, SPC24, OXCT1, SLC7A3, HASPIN, GTF2A1, CCL26, KSR2, GADD45B, FSD1, PRKAR2A, KBTBD7, F2RL3, CCL28, NCAPG, ANLN, CDCA7, INTS7, CDK5R1, MTBP, SLX4IP, ARHGAP11A, GPR137C, RIF1, POLQ, SMC4, GAS2L3, GIPC2, FCGR2A, VGF, TSKU, TTLL7, METRNL, DAND5, BRCA2, ARHGAP11B, TMSB15A, UHMK1, PLAC9, PDGFRL, CCL14, OMD, SKP2, KIFC1, FNDC4, TXLNG, STRN, RAD54L, CCNB2, CDKL2, TAF1L, RAPGEF6, SH3TC1, CENPI, DDI2, PAX5, CDH17, PI16, PHKA1, CKAP2, MKI67, DPYSL5, NELL2, CSPG5, TTBK2, E2F2, TCAF1, ZDHHC20, LMTK2, SH3BGRL3, PCDHA12, NFATC2, NPR1, FAM184A, MCM2, WNK3, C1R, USP12, SERPINE2, HTRA3, PROSER2, SERPINF1, STOX1, ECM2, TIMP3, TCF21, GJA4, RAET1G, TRIM45, AOX1, FANCA, OS9, GINS1, LCOR, ECSCR, STAB1, N4BP2, ACBD7, ATP2B2, EPPK1, CEBPB, PABIR3, MXRA8, BDKRB2, ANKEF1, FBXO43, INAVA, KCNQ1, TMEM255B, PDE2A, ERCC6L, TXNDC16, DEPDC1B, TMEM255A, MFHAS1, KIF14, THBS2, TEX15, CEND1, MED12L, FANCI, CCDC152, CIP2A, BDKRB1, DGKH, OIP5, RNF39, PECAM1, SPC25, NACC2, KIF2C, ZBTB8B, BPI, CCDC178, GPM6A, HELLS, CYGB, HSPA4L, CERCAM, MGP, CDC25A, PPP4R4, IRS4, TTK, C3orf52, PTGES, MTCL1, CDC42EP2, CDC25C, ESCO2, CLSPN, PAIP2B, KLF5, CFD, ZIC5, LMO2, ASPM, UBE2T, ITPRIPL1, EFCC1, COL19A1, DPF1, CFAP69, NCAPH, PROCR, TGFBRAP1, RCN3, FAM124B, KNL1, ESPL1, GGTA1, FLVCR1, ASB5, AKAP5, RTKN2, MMP19, SEPTIN3
